Paper: PMC12476209
Source: Rummagene, which extracts columns of genes from supplementary tables. Genes are given as human symbols even where the study used another organism, and not in the table's order.

Column: ANDR-13-1891-s001.pdf-0-Antibodies
Genes (7): ADAM2, ADAM28, ADAM7, GAPDH, IZUMO1, OVCH2, RNASE10
